Paper: PMC3637501
Gene lists read by software from the paper's tables and supplementary files (Rummagene). Names were converted to human gene symbols, whatever the organism studied; row order is not kept.

Column: 1479-5876-11-75-S1.xlsx-Table_1-Unnamed_2
Caption: the GI and No-GI irAE groups, and a minimum mean pre-treatment expression ratio of **1**  Additional file 1Table 1. Lists of potential predictive or early-predictive biomarkers. (A) Probe sets with ≥ 1.5-fold greater mean baseline expression in blood samples from patients with grade 2+ GI irAEs than in those from patients with no grade 2+ GI irAE (highlighted column). Mean expression ratio in the post-baseline samples as well as P values for the test of a difference at baseline in mean expression between the two GI irAE groups also are shown. (B) Probe sets with a mean expression ratio of at least 1.5 for the comparison of the GI irAE and No-GI irAE groups at week 3 (highlighted column). Mean expression ratio at other time points as well as P values for the test of a difference in week 3 mean expression between the two GI irAE groups also are shown. Mean expression ratio: positive values give (mean expression in the GI irAE group)/(mean expression in the No-GI irAE group); negative values give negative of (mean expression in the No-GI irAE group)/(mean expression in the GI irAE group). Table 2. Lists of potential pharmacodynamic biomarkers. Probe sets with ≥ 1.5-fold change in mean gene expression from baseline to week 3 (left panel) or week 11 (right panel; only the top 58 probe sets shown) in the GI irAE group (highlighted columns). Fold changes in the No-GI irAE group as well as P values for the test of a difference between baseline and post-baseline expression also are shown. Mean fold change: positive values give mean of (post-baseline expression)/(baseline expression); negative values give negative mean of (baseline expression)/(post-baseline expression). Table 3. Granule-associated gene expression profiles. (A) Mean expression ratio comparing the GI irAE and No-GI irAE groups for granule-associated genes at each time point. P value for the test of a difference in mean expression between the two GI irAE groups (averaged over the three time points) also is shown. (B) Mean fold change from baseline (BL) in the GI irAE and No-GI irAE groups for granule-associated genes. P value for the test of a difference in mean expression among the three time points (averaged over the two groups) is shown. For definitions of “mean expression ratio” and “mean fold change”, see legends for Tables 1 and 2, respectively. Table S1. Complete list of potential pharmacodynamic biomarkers. Probe sets with ≥ 1.5-fold mean change in gene expression from baseline to week 11 in the GI irAE group (highlighted column). Fold changes in the No-GI irAE group as well as P values for the test of a difference between baseline and post-baseline expression also are shown. Mean fold change: positive values give mean of (post-baseline expression)/(baseline expression); negative values give negative mean of (baseline expression)/(post-baseline expression). Table S2. Granule-associated gene expression profiles in CA184078. (A) Mean expression ratio comparing the GI irAE and No-GI irA [...]
Genes (21): PADI4 RALB ZFP36L2 CD37 IL2RG PRKCSH BANF1 PICALM VAMP3 DGKA SPTAN1 WDR1 RAC2 TCN1 IL32 PCGF1 LARP1 DAZAP2 CD4 CD3E SNAP23

Column: 1479-5876-11-75-S1.xlsx-Table_1-Unnamed_8
Genes (31): CD3E FYN PRKACB WDR1 CTSZ RAC2 PICALM BANF1 APP ENTPD1 BBLN PRKCSH CPNE3 CD37 IL32 DGKA LARP1 PGLYRP1 PCGF1 SPTAN1 KLHDC3 RALB CD177 CD4 RPL10 PADI4 ALPL SNAP23 EMP3 TMX1 IL2RG

Column: 1479-5876-11-75-S1.xlsx-Table_2-Unnamed_2
Genes (37): JCHAIN PCLAF SERPING1 TYMS CD177 ALPL WSB1 COX6C DCN CMC2 MTHFD2 OLFM4 CHI3L1 COL3A1 NUSAP1 CKS2 RTP4 ELANE DEFA4 VNN1 MAF ANXA3 TPX2 GBP1 CNIH4 IGL CEACAM1 ADGRE1 PTTG1 AIM2 CEACAM8 RRM2 CEACAM6 CLC MPO ITM2A CDC20

Column: 1479-5876-11-75-S1.xlsx-Table_3-Unnamed_2; 1479-5876-11-75-S1.xlsx-Suppl_Table_2-Unnamed_2
Genes (13): AZU1 CEACAM1 CAMP CEACAM6 LTF ELANE CD177 BPI DEFA4 MPO OLFM4 CTSG CEACAM8

Column: 1479-5876-11-75-S1.xlsx-Suppl_Table_1-Unnamed_1
Genes (159): ANXA3 PLSCR1 CD38 EXOSC4 SLC2A3 FAXDC2 MCM2 TLR5 TNFAIP6 UBE2C ACSL1 KLHL2 SMC4 ALPL TNFRSF17 AQP3 PCNA AZU1 SEL1L3 NCAPG2 RANBP1 F5 TYMS RETN MAOA RUNDC3A GADD45A MYL4 CKAP4 MAP2K6 SLAMF1 BMX MCM5 ECHDC3 MCM6 IRAK3 IL4R CCNB1 RRM2 ACOT7 CEACAM1 TPST1 SAMSN1 DEFA4 BCL6 ZWINT TPX2 CST7 TCN1 OSBPL1A RNASE3 CD24 ITM2A XCL1 PFKFB2 TMEM176B DAAM2 MYL6B KIF1B IL18RAP UPP1 HMGB2 S100A12 H2AX LCN2 CA4 SRPK1 SNCA CDC20 CXCR3 OLAH CDK5RAP2 TRAK2 ITGAM TRD CR1 CCNB2 RPA3 PGLYRP1 TBC1D8 KPNA2 CTSW RHOC PI3 LTF RTP4 RRM1 MCM4 ARG1 CD177 FOLR3 WDFY3 CEACAM8 BSG CDKN1C OLFM4 AIM2 PTGDS PTTG1 SORT1 BCL2L1 MMP9 POU2AF1 DACH1 FKBP11 IGL TRIB2 FKBP8 CHIT1 MCM7 GYG1 FCAR UGCG IL18R1 MAF MKI67 JCHAIN ADM NUSAP1 GBP1 LIMK2 TNS1 HP NAIP MYOM2 LAP3 PCLAF HELLS NME1 MTHFD1 MCTP2 SDF2L1 DHRS9 SERPING1 GINS2 VSIG4 GRB10 PSTPIP2 FABP5 CHI3L1 CCND2 FUT7 CD59 BPI IL1R1 ARID5B LMNB1 ORM1 HK3 PFKFB3 FEN1 MAPK14 IL1R2 ATP9A SMOX TOP2A VNN1 CCR5 NASP
